Paper: PMC2908261
Gene lists read by software from the paper's tables and supplementary files (Rummagene). Names were converted to human gene symbols, whatever the organism studied; row order is not kept.

Column: v1.xml-Table_3-Gene
Genes (21): POMC HIF1A SHBG ESR2 ACE VWF SMAD3 TRPC6 PTGIS TIE1 SAT2 ANGPT1 CAV3 NOX4 ENG RELA PPARA CELA1 ESR1 RUNX1 COL18A1
